Paper: PMC4433148
Gene lists read by software from the paper's tables and supplementary files (Rummagene). Names were converted to human gene symbols, whatever the organism studied; row order is not kept.

Column: v1.xml-Table_1-Gene_ID
Genes (39): MELK BIRC5 CXXC5 FOXC1 MMP11 ACTR3B ANLN KIF2C NDC80 MAPT CDC20 MYBL2 BCL2 MKI67 MDM2 CCNB1 ERBB2 CDH3 CEP55 ORC6 EXO1 NUF2 TYMS FGFR4 PTTG1 GPR160 CENPF MLPH ESR1 FOXA1 SLC39A6 UBE2T PGR SFRP1 CDC6 CCNE1 RRM2 PHGDH GRB7
